Paper: PMC12485193 (part 2 of 2)
Source: Rummagene, which extracts columns of genes from supplementary tables. Genes are given as human symbols even where the study used another organism, and not in the table's order.

Column: 41467_2025_63752_MOESM6_ESM.xlsx-DS_Driver_Genes-Cluster_1
Genes (95): ACTN2, ADAMTSL3, AFF3, APBB1IP, ARPP21, ATP1A2, BCL11B, C21orf58, CACNA1A, CACNA2D1, CCDC175, CDH4, CFAP47, CLMP, CNR1, COL11A1, COL1A2, COL9A1, CUX2, DISP3, DLC1, DLGAP5, DNAH10, DOK6, DPY19L1, EBF1, EPHA3, FAT3, FLRT2, FOS, FRMD4B, FYB1, GAD1, GRIA1, GRID2, GRIK1, GTSE1, GUCY1A2, HAS2, ITGAX, ITPR1, ITPR2, KCNJ6, KIF18B, KNL1, LIMCH1, LMO3, LRP8, LRRC7, MAST4, MEIS2, MLLT3, NELL2, NLGN1, NOS1, NRP1, NTM, NWD2, PALMD, PAPPA2, PDGFRB, PLEKHH2, PLXDC2, PLXNA2, PLXNA4, PRSS12, RELN, RORB, RUNX1T1, SATB2, SCN1A, SEMA3C, SEMA5B, SGO2, SLA, SLC1A3, SLC24A4, SLC8A1, SLCO1C1, SPATA6, SPHKAP, SPON1, ST18, STRIP2, SYT1, TENM4, TMEM132B, TOP2A, TTYH2, UACA, UNC5D, VCAN, XAF1, XRCC2, ZFP36L2

Column: 41467_2025_63752_MOESM6_ESM.xlsx-DS_Driver_Genes-Cluster_2
Genes (97): ABLIM1, ACTN2, ADARB2, ADGRV1, AFF3, ARPP21, ATP1A2, BCL11B, C21orf58, CACNA1A, CACNA2D1, CCBE1, CCDC175, CCSER1, CDH10, CDH4, CELF2, CENPE, CENPF, CFAP47, CHD7, CHRM3, CLSPN, CLSTN2, CNTN1, CNTN4, COL11A1, CPNE8, CUX2, DAB1, DLG2, DLGAP2, DLGAP5, DNAH10, DOCK9, EPHA3, EPHA6, EZH2, FAT3, FGD2, FLRT2, FRMD4B, FYB1, GNAL, GRIA4, GRID2, GRIK1, GTSE1, GUCY1A2, ID4, ITGAX, ITPR1, ITPR2, KCNJ6, LIMCH1, LRRC3B, LRRC7, MEF2C, MLLT3, MYT1L, NELL2, NUSAP1, PALMD, PDGFRB, PEX5L, PLXDC2, PLXNA2, PLXNA4, PPFIBP1, PRSS12, PTPRZ1, RIMS2, RORB, RSPO3, RUNX1T1, SATB2, SCN9A, SEMA3C, SEMA3E, SLA, SLC24A4, SLC26A4, SLC4A4, SLC8A1, SPHKAP, SYBU, SYT1, SYT10, TAFA1, TENM4, TNR, TOP2A, TSHZ2, VCAN, XKR4, ZFHX3, ZFP36L1

Column: 41467_2025_63752_MOESM6_ESM.xlsx-DS_Driver_Genes-Cluster_3
Genes (94): ACSBG1, ADAMTS6, ADGRV1, AHI1, ALCAM, APOLD1, ARAP2, ARX, ATAD2, ATP1A2, BMP7, BOC, BRIP1, CA12, CCDC175, CCN1, CHD7, CNTLN, COL11A1, COL27A1, COL4A5, COL4A6, COL9A1, CREB5, DCLK2, DIAPH3, DLG2, EEPD1, EGFR, EZH2, FAT3, FOS, FOXP1, FSTL1, GAS7, GLI3, ID4, INTU, IQGAP2, ITGA2, ITPR2, KCNMA1, LIPG, LRIG1, LRRC3B, LRRTM3, LSAMP, LTBP1, MAST4, MEIS2, MGAT4C, MOB3B, MOXD1, MRC2, NFIA, NOTCH2, NPAS3, NRCAM, NTNG1, PARD3B, PAX6, PDGFD, PLCE1, PLPP3, PON2, PREX2, PTPRK, QKI, RGS20, RIPOR2, SAMD4A, SCN1A, SEMA5B, SFRP1, SHROOM3, SLC1A3, SLC4A4, SLC6A1, SLC8A1, SLCO1C1, SOX6, SYNE2, TFAP2C, THSD7A, TMEM132B, TMEM132D, TNC, UACA, UTRN, VCAN, ZBTB20, ZFHX4, ZFP36L1, ZFP36L2

Column: 41467_2025_63752_MOESM6_ESM.xlsx-DS_Driver_Genes-Cluster_4
Genes (98): ADAMTS6, ANK3, APBB1IP, APOLD1, ARX, ASPM, BCL11B, BRINP2, BRIP1, C21orf58, CDH10, CDH9, CELF4, CENPE, CFAP47, CHRM3, CLSTN2, CNTN4, CNTNAP2, CNTNAP4, CNTNAP5, COL11A1, COL19A1, COL1A2, CTXND1, DLGAP2, DLGAP5, DOCK10, EFNA5, ELAVL2, EOMES, EPHA3, EPHA6, ERBB4, EZH2, FGD2, FOS, FYB1, GAD1, GPC6, GRIA1, GRIA4, GRID2, GRIK2, GRIK3, GRM5, HTR2C, INTU, ITGAX, KIAA1217, LSAMP, MAML2, MEF2C, MOB3B, MOXD1, NECAB1, NOS1, NPAS3, NRCAM, NRXN3, PAPPA2, PDE1A, PDGFD, PDGFRA, PEX5L, PIF1, PLEKHH2, PLXDC2, PLXNA2, PTPRT, QKI, RELN, RGS20, RIMS2, RIPOR2, RUNX1T1, SCN9A, SEMA5B, SGO2, SLC4A4, SLC6A1, SOX6, SULF1, SYT1, SYT10, TENM2, THRB, TMEM178A, TRPM3, UACA, UTRN, VCAN, XAF1, XKR4, ZBTB16, ZFHX3, ZFP36L1, ZNF804B

Column: 41467_2025_63752_MOESM6_ESM.xlsx-DS_Driver_Genes-Cluster_5
Genes (100): ABLIM1, ACTN2, ADAMTSL3, AFF3, ALCAM, ANK3, ARHGAP20, ARPP21, BACE2, BCL11B, C8orf34, CCBE1, CCSER1, CDH10, CELF2, CENPE, CENPF, CFAP47, CHRM3, CLSTN2, CNTN1, CNTN4, CNTNAP2, COL12A1, CPNE8, CSGALNACT1, CSMD1, DAB1, DLC1, DLG2, DLGAP2, DOCK9, DPP10, EFNA5, EOMES, EPHA6, FLRT2, FOXP1, FRMD4B, GRID2, GRM3, GRM5, ITPR1, KAZN, KHDRBS3, LIMCH1, LRP1B, LRRC3B, LRRC4C, LRRC7, LRRTM3, LSAMP, LUZP2, MEF2C, MGAT4C, MYT1L, NECAB1, NELL2, NGEF, NTM, NTRK2, NWD2, OPCML, PAPPA2, PCDH11Y, PCDH17, PCDH9, PCSK2, PDGFRA, PDZD2, PPFIBP1, PRICKLE2, PTPRD, PTPRK, PTPRT, PTPRZ1, RAPGEF5, RIMS2, RORB, RSPO3, RUNX1T1, RYR2, RYR3, SATB2, SCN9A, SEMA3E, SLC26A4, STRIP2, SULF1, SYBU, SYT1, TAFA1, TENM2, THRB, TNR, TOP2A, XAF1, XKR4, ZNF385B, ZNF804B

Column: 41467_2025_63752_MOESM6_ESM.xlsx-DS_Driver_Genes-Cluster_6
Genes (96): ADARB2, AHI1, ANK3, ARX, ASPM, BCL11B, BLM, BOC, BRINP2, C21orf58, CACNA2D1, CCN1, CCSER1, CDH10, CELF4, CFAP47, CHD7, CLSPN, CNR1, CNTNAP2, CNTNAP4, CNTNAP5, COL1A2, COL25A1, CPNE8, CTXND1, DCLK2, DISP3, DLG2, DOCK10, EGFR, ELAVL2, ERBB4, EZH2, FYB1, GAD1, GRIA1, GRIA4, GRIK2, GRIK3, HAS2, IKZF1, ITPR2, KIF14, KNL1, LRIG1, LRP8, LUZP2, MOB3B, MYT1L, NPAS3, NRCAM, NRXN3, NTNG1, NWD2, OCA2, PBX3, PCDH9, PCSK2, PDE8B, PDGFRB, PLEKHH2, POLQ, QKI, RGS20, RIMS2, RIPOR2, RRM2, RUNX1T1, SCN9A, SEMA3E, SEMA5B, SGO2, SLC4A4, SLC6A1, SLC8A1, SMOC1, SORCS3, SOX6, ST18, ST8SIA5, SYT1, SYT10, TENM2, THRB, TNR, TPX2, TSHZ2, VCAN, XAF1, XKR4, XRCC2, ZBTB16, ZFHX3, ZNF385D, ZNF704

Column: 41467_2025_63752_MOESM6_ESM.xlsx-DS_Driver_Genes-Cluster_7
Genes (96): ADAMTS6, AHI1, ARAP2, ARX, ATAD2, BLM, BMP7, BOC, BRCA2, BRIP1, C21orf58, CA12, CACNA2D1, CENPF, CHD7, CLSPN, CNR1, CNTLN, COL11A1, COL1A2, COL27A1, COL4A5, COL4A6, COL9A1, CREB5, DCLK2, DIAPH3, DISP3, DLGAP5, EBF1, EGFR, ELAVL2, EOMES, EZH2, FAT3, FGD2, GLI3, GPC6, GTSE1, INTU, ITGA2, KIF14, KIF18B, KNL1, LRIG1, LRP8, LRRC3B, LTBP1, MOXD1, MRC2, NFIA, NLGN1, NOTCH2, NPAS3, NRCAM, NRN1, NUSAP1, PAX6, PBX3, PDGFD, PDGFRB, PLCE1, PLEKHH2, PLPP3, PLXNA2, POLQ, PON2, PTPRD, PTPRK, QKI, RGS20, RORB, RRM2, SEMA5B, SFRP1, SGO2, SLC1A3, SMOC1, ST18, ST8SIA5, STRIP2, SYNE2, TENM4, TFAP2C, TMEM132B, TMEM132D, TMEM178A, TOP2A, TTYH2, UACA, UTRN, VCAN, XRCC2, ZBTB20, ZFHX4, ZNF704

Column: 41467_2025_63752_MOESM6_ESM.xlsx-DS_Driver_Genes-Cluster_8
Genes (94): ABLIM1, ADAMTS6, AFF3, ALCAM, ARHGAP20, ARPP21, ASPM, ATP2C2, BACE2, C8orf34, CCDC175, CCN1, CDH9, CELF2, CELF4, CENPE, CENPF, CLSTN2, CNTN1, CNTNAP5, COL1A2, CREB5, CSGALNACT1, CSMD1, DAB1, DLC1, DLG2, DOK6, DPP10, EFNA5, FLRT2, FOS, FOXP1, FYB1, GABRG3, GAS7, GNAL, GRID2, GRIK3, GRM3, GRM5, GUCY1A2, HS3ST4, ID4, KAZN, KCNJ6, KCNMA1, KHDRBS3, LIMCH1, LMO3, LRRC4C, LRRTM3, LSAMP, MEF2C, MLIP, MYT1L, NECAB1, NELL2, NGEF, NLGN1, NPAS2, NTRK2, OCA2, OPCML, PAPPA2, PCDH11Y, PCDH17, PCDH9, PDE1A, PDE8B, PDZD2, PEX5L, PLEKHH2, PPFIBP1, PRICKLE2, PTPRD, RGS6, RRM2, RYR3, SCN9A, SEMA3E, SORCS1, SORCS3, SYT1, TENM2, TLE4, TMEM132B, TMEM178A, TRPM3, XKR4, ZBTB16, ZBTB20, ZNF385B, ZNF385D

Column: 41467_2025_63752_MOESM6_ESM.xlsx-DS_Driver_Genes-Cluster_9
Genes (92): ADAMTS6, ANK3, APBB1IP, APOLD1, ATP1A2, C21orf58, CA12, CACNA1A, CACNA2D1, CCDC175, CELF4, CHD7, CLMP, CLSPN, CLSTN2, CNR1, CNTLN, COL11A1, COL19A1, COL1A2, COL4A5, COL4A6, DCLK2, DIAPH3, DISP3, DOK6, EBF1, ELAVL2, EML6, EOMES, EPHA3, EZH2, FAT3, FGD2, FYB1, GLI3, GPC6, INTU, IQGAP2, ITGA2, KCNJ6, KNL1, LRIG1, LRP8, MAML2, MEIS2, MLLT3, NFIA, NLGN1, NOS1, NRCAM, NRN1, NTM, PALMD, PAX6, PBX3, PCDH17, PDGFD, PLCE1, PLXDC2, PLXNA2, PLXNA4, PON2, PTPRD, PTPRK, QKI, RELN, SAMD4A, SEMA5B, SLC1A3, SLC26A4, SLCO1C1, SMOC1, SOX6, STRIP2, SYNE2, SYT1, TENM4, THSD7A, TLE4, TMEM132B, TMEM178A, TTYH2, UACA, UNC5D, VCAN, ZBTB16, ZBTB20, ZFHX3, ZFHX4, ZFP36L2, ZNF704

Column: 41467_2025_63752_MOESM6_ESM.xlsx-DS_Driver_Genes-Cluster_10
Genes (95): ABLIM1, AFF3, ALCAM, ANK3, ARHGAP20, ATP2C2, BACE2, BRINP2, C8orf34, CCBE1, CCSER1, CDH10, CDH18, CELF4, CENPF, CHRM3, CLSTN2, CNTN1, CNTNAP4, CNTNAP5, COL12A1, COL19A1, COL25A1, CSGALNACT1, CSMD1, DAB1, DLC1, DLG2, DOCK9, DPP10, EFNA5, GABRG3, GAS7, GNAL, GPC6, GRID2, GRIK2, GRIK3, GRM3, GRM5, GTSE1, GUCY1A2, HS3ST4, ID4, KAZN, KCNJ6, KHDRBS3, KIAA1217, LIPG, LMO3, LRP1B, LRRTM3, MAML2, MEF2C, MGAT4C, MLIP, MYT1L, NGEF, NLGN1, NPAS2, NRCAM, NTRK2, OCA2, OPCML, PCDH11Y, PCDH15, PCDH9, PCSK2, PDE1A, PDE8B, PDZD2, PLEKHH2, POLQ, PRICKLE2, PTPRD, PTPRZ1, RGS6, RYR3, SLC26A4, SLIT3, SORCS1, ST18, SULF1, SULF2, SYBU, SYT1, THSD7A, TLE4, TMEM178A, TNR, TRPM3, UNC13C, XKR4, XRCC2, ZNF385D

Column: 41467_2025_63752_MOESM6_ESM.xlsx-DS_Driver_Genes-Cluster_11
Genes (98): ABLIM1, ACTN2, ADAMTSL3, AFF3, ANK3, ARHGAP20, ARPP21, BCL11B, C8orf34, CCBE1, CCN1, CCSER1, CELF2, CELF4, CENPE, CENPF, CHRM3, CLSPN, CLSTN2, CNTN1, CNTN4, COL19A1, COL1A2, CSGALNACT1, CSMD1, DAB1, DLC1, DLG2, DLGAP2, DOCK9, EBF1, EFNA5, EGFR, EPHA6, FLRT2, FOS, FOXP1, FYB1, GAD1, GNAL, GPC6, GRID2, GRIK1, GRM3, ID4, ITPR1, KAZN, KHDRBS3, KIF18B, LIMCH1, LMO3, LRRC4C, LRRC7, LUZP2, MEF2C, MGAT4C, MYT1L, NECAB1, NELL2, NTRK2, NWD2, OCA2, OPCML, PCDH11Y, PCDH9, PCSK2, PDE8B, PDGFRB, PIF1, PPFIBP1, PRICKLE2, PTPRD, PTPRK, RAPGEF5, RGS20, RORB, RSPO3, RUNX1T1, RYR2, SATB2, SCN9A, SLC26A4, SLC8A1, SORCS3, SYBU, SYT1, TAFA1, TENM2, THSD7A, TSHZ2, UNC13C, XAF1, XKR4, XRCC2, ZBTB20, ZFP36L1, ZNF385B, ZNF804B

Column: 41467_2025_63752_MOESM6_ESM.xlsx-DS_Driver_Genes-Cluster_12
Genes (98): ADGRV1, ALCAM, ANK3, APOLD1, BCL11B, CCSER1, CDH10, CDH9, CELF4, CHRM3, CLSPN, CNTN1, CNTNAP2, CNTNAP4, CNTNAP5, COL1A2, COL25A1, CSMD1, DLC1, DOCK9, EBF1, EEPD1, EZH2, FAT3, GABRG3, GNAL, GPR149, GRIK2, GRIK3, GRM3, GRM5, GTSE1, GUCY1A2, HTR2C, IKZF1, INTU, ITGA2, ITPR1, KCNMA1, KIF14, KIF18B, LRP1B, LRRTM3, LSAMP, MEF2C, MEIS2, MGAT4C, MYT1L, NGEF, NOS1, NPAS2, NRXN3, NTM, NTRK2, OCA2, OPCML, PBX3, PCDH15, PCDH9, PCSK2, PDE8B, PDGFRB, PDZD2, PLEKHH2, PLXDC2, PRICKLE2, PTPRD, PTPRT, RAPGEF5, RELN, RIMS2, RIPOR2, RYR2, RYR3, SCN9A, SFRP1, SLC24A4, SLC4A4, SLC6A1, SLC8A1, SORCS3, SPATA6, SPHKAP, SPON1, STRIP2, SYBU, SYNE2, SYT10, TENM2, TMEM178A, TPX2, TSHZ2, UTRN, VCAN, XKR4, ZFHX3, ZFHX4, ZNF385D

Column: 41467_2025_63752_MOESM6_ESM.xlsx-DS_Driver_Genes-Cluster_13
Genes (95): ACSBG1, ACTN2, ADAMTS6, ADGRV1, AHI1, ARAP2, ARX, ATAD2, ATP1A2, BACE2, BLM, BMP7, BOC, BRCA2, BRIP1, CA12, CCDC175, CLSPN, CNTLN, COL1A2, COL27A1, COL4A5, COL4A6, COL9A1, CREB5, DIAPH3, DLGAP5, EEPD1, EGFR, FAT3, FOXP1, FSTL1, GAS7, GLI3, IQGAP2, ITGA2, KCNMA1, KIF14, KIF18B, KNL1, LIPG, LRIG1, LRRC3B, LSAMP, LTBP1, MAST4, MGAT4C, MOB3B, MOXD1, MRC2, NFIA, NOTCH2, NPAS3, NRCAM, NRN1, NTNG1, NUSAP1, PARD3B, PAX6, PDE8B, PDGFD, PLCE1, PLPP3, PLXDC2, POLQ, PON2, PREX2, QKI, RGS20, RRM2, SAMD4A, SCN1A, SEMA5B, SFRP1, SHROOM3, SLC24A4, SLC6A1, SLCO1C1, SPATA6, ST8SIA5, STRIP2, SYNE2, TFAP2C, TMEM132B, TMEM132D, TNC, TOP2A, TPX2, UACA, UTRN, VCAN, XRCC2, ZBTB20, ZFHX4, ZFP36L2

Column: 41467_2025_63752_MOESM6_ESM.xlsx-DS_Driver_Genes-Cluster_14
Genes (96): ADAMTS6, AHI1, APOLD1, ASPM, ATAD2, BCL11B, BLM, BMP7, BRCA2, BRINP2, C21orf58, CA12, CACNA2D1, CENPE, CENPF, CNR1, CNTLN, COL12A1, COL27A1, COL4A5, COL4A6, COL9A1, CREB5, DIAPH3, DLGAP5, EBF1, EEPD1, EGFR, EML6, EOMES, FAT3, FOXP1, FRMD4B, FSTL1, GLI3, GPC6, GTSE1, HTR2C, IQGAP2, ITGA2, KAZN, KHDRBS3, KIAA1217, KIF14, KIF18B, KNL1, LRIG1, LRP8, LRRC3B, MAST4, MGAT4C, MLLT3, MOB3B, MOXD1, MRC2, NFIA, NLGN1, NOTCH2, NPAS3, NRCAM, NUSAP1, PARD3B, PBX3, PDGFRA, PDGFRB, PIF1, PLEKHH2, PLPP3, POLQ, PON2, PTPRK, QKI, RELN, RGS20, RRM2, SAMD4A, SEMA3E, SEMA5B, SFRP1, SGO2, SHROOM3, SLCO1C1, SLIT3, SMOC1, TMEM132D, TMEM178A, TOP2A, TPX2, UACA, UTRN, VCAN, ZBTB20, ZFHX4, ZFP36L1, ZFP36L2, ZNF704

Column: 41467_2025_63752_MOESM6_ESM.xlsx-DS_Driver_Genes-Cluster_15
Genes (98): ACSBG1, ACTN2, ADAMTS6, ADGRV1, AHI1, ALCAM, ARAP2, ATP2C2, BACE2, BCL11B, BMP7, BOC, C21orf58, C8orf34, CDH10, CFAP47, CHD7, CNTLN, COL27A1, COL4A5, COL4A6, CSGALNACT1, CSMD1, CTXND1, DCLK2, DLG2, DOCK10, DPP10, EBF1, EEPD1, EGFR, EZH2, FAT3, FSTL1, GPC5, GPC6, GRID2, GRIK1, GRM3, GRM5, HAS2, HTR2C, KCNMA1, KIF18B, LRIG1, LRP1B, LRRC3B, LRRC4C, LRRTM3, LTBP1, LUZP2, MAML2, MOB3B, NFIA, NOTCH2, NPAS3, NRCAM, NRXN3, NTM, NTNG1, NTRK2, PARD3B, PCDH17, PCDH9, PDGFRA, PDGFRB, PDZD2, PLCE1, PLXDC2, PON2, PTPRK, PTPRT, PTPRZ1, QKI, RGS6, RORB, RYR3, SCN1A, SHROOM3, SLC1A3, SLC24A4, SLC4A4, SPATA6, SPON1, SULF1, SULF2, SYT10, TAFA1, THSD7A, TLE4, TMEM132B, TNC, TSHZ2, UACA, UTRN, ZBTB16, ZBTB20, ZFHX3

Column: 41467_2025_63752_MOESM6_ESM.xlsx-DS_Driver_Genes-Cluster_16
Genes (98): ABLIM1, ADAMTSL3, ALCAM, ANK3, BCL11B, C21orf58, CCSER1, CDH18, CDH9, CELF4, CENPE, CENPF, CHRM3, CLSPN, CLSTN2, CNTN1, CNTN4, CNTNAP2, CNTNAP4, CNTNAP5, COL19A1, CPNE8, CSMD1, DAB1, DLC1, DLG2, DLGAP2, DLGAP5, ELAVL2, EML6, EPHA6, ERBB4, FGD2, GABRG3, GNAL, GPC5, GPC6, GPR149, GRID2, GRIK2, GRM5, HS3ST4, HTR2C, KAZN, KCNJ6, KIAA1217, LRP1B, LRRTM3, LUZP2, MAML2, MYT1L, NGEF, NOS1, NPAS2, NTNG1, NTRK2, NWD2, OPCML, PALMD, PBX3, PCDH11Y, PCDH15, PCDH9, PDE1A, PDZD2, PEX5L, PLEKHH2, PREX2, PRICKLE2, PRSS12, RAPGEF5, RGS6, RIMS2, RYR2, RYR3, SCN9A, SEMA3E, SLC24A4, SORCS1, SORCS3, SPHKAP, SPON1, ST18, SULF1, SYNE2, SYT10, TENM2, TMEM132D, TNR, TOP2A, TRPM3, TSHZ2, UNC13C, UTRN, ZFHX3, ZNF385B, ZNF385D, ZNF804B

Column: 41467_2025_63752_MOESM6_ESM.xlsx-DS_Driver_Genes-Cluster_17
Genes (95): ABLIM1, ACSBG1, AFF3, ANK3, BCL11B, BRIP1, C8orf34, CCBE1, CENPE, CLSPN, CLSTN2, CNTN1, CNTNAP4, CNTNAP5, COL12A1, COL25A1, CPNE8, CSMD1, CTXND1, DAB1, DLGAP5, EBF1, EFNA5, FLRT2, FOXP1, FRMD4B, GAS7, GNAL, GPC5, GPC6, GRID2, GRIK2, GRIK3, GRM3, GRM5, GTSE1, GUCY1A2, HAS2, HS3ST4, ID4, INTU, KAZN, KCNMA1, KHDRBS3, KIAA1217, KIF14, LMO3, LRP1B, LRRC4C, LRRTM3, LSAMP, MEF2C, MYT1L, NECAB1, NELL2, NFIA, NGEF, NLGN1, NPAS2, NUSAP1, NWD2, PCDH11Y, PCDH15, PCDH17, PCDH9, PDE1A, PDZD2, PEX5L, PLCE1, PLPP3, PTPRD, PTPRZ1, RGS6, RORB, RYR2, RYR3, SCN9A, SEMA3E, SGO2, SLIT3, SORCS1, SPHKAP, SULF1, SULF2, SYBU, TAFA1, TLE4, TMEM178A, TNR, TPX2, TTYH2, UNC13C, XKR4, ZNF385B, ZNF804B

Column: 41467_2025_63752_MOESM6_ESM.xlsx-DS_Driver_Genes-Cluster_18
Genes (98): ADAMTS6, ADARB2, ALCAM, ANK3, ARHGAP20, ATP2C2, BMP7, C21orf58, CDH10, CHD7, CHRM3, CLSTN2, CNTN1, CNTNAP2, CNTNAP4, CNTNAP5, COL12A1, COL19A1, COL27A1, CPNE8, CSGALNACT1, CSMD1, CTXND1, DCLK2, DIAPH3, DLG2, DOCK10, EGFR, EML6, FRMD4B, GPC6, GRIA4, GRIK1, GRIK2, GRIK3, GRM5, HAS2, ITGA2, KAZN, KCNMA1, KHDRBS3, KIAA1217, KNL1, LRP1B, LRRTM3, LSAMP, LUZP2, MAML2, MOB3B, MOXD1, MRC2, NECAB1, NPAS3, NRCAM, NTM, NTNG1, NTRK2, OCA2, OPCML, PARD3B, PCDH11Y, PCDH15, PCDH17, PDE8B, PDGFRA, PDGFRB, PDZD2, PLPP3, PLXDC2, PON2, PPFIBP1, PTPRT, PTPRZ1, RELN, SAMD4A, SCN1A, SCN9A, SEMA3E, SLC24A4, SLCO1C1, SORCS1, SORCS3, SPATA6, SPON1, ST18, SULF2, TAFA1, TMEM132D, TMEM178A, TNR, TPX2, TRPM3, UACA, UNC13C, UTRN, XKR4, ZBTB16, ZFP36L1

Column: 41467_2025_63752_MOESM6_ESM.xlsx-DS_Driver_Genes-Cluster_19
Genes (99): ADAMTSL3, AHI1, APOLD1, ASPM, ATP1A2, ATP2C2, BACE2, BCL11B, BLM, BMP7, BRINP2, BRIP1, CCSER1, CDH10, CELF2, CELF4, CENPE, CENPF, COL11A1, COL25A1, COL4A5, CSGALNACT1, DCLK2, DIAPH3, DLC1, DOCK9, EBF1, EGFR, ERBB4, EZH2, FOS, FOXP1, FRMD4B, GPC5, GRM3, GTSE1, GUCY1A2, HS3ST4, ID4, ITGA2, ITPR1, ITPR2, KIAA1217, LRRC3B, LSAMP, MAML2, MAST4, MEF2C, MOB3B, MYT1L, NFIA, NOTCH2, NPAS2, NRCAM, NTNG1, PALMD, PAPPA2, PDE8B, PDGFRB, PDZD2, PEX5L, PLCE1, PLEKHH2, PLPP3, PLXDC2, PLXNA2, PON2, PPFIBP1, PREX2, PRICKLE2, PTPRD, PTPRK, QKI, RAPGEF5, RGS6, SEMA3E, SLC1A3, SLC24A4, SLC26A4, SLC6A1, SLIT3, SORCS1, STRIP2, SYNE2, THSD7A, TMEM178A, TNR, TSHZ2, TTYH2, UACA, UNC13C, UTRN, XAF1, XKR4, ZBTB20, ZFHX3, ZFP36L1, ZNF385D, ZNF704

Column: 41467_2025_63752_MOESM6_ESM.xlsx-DS_Driver_Genes-Cluster_20
Genes (97): ABLIM1, ADGRV1, AFF3, APBB1IP, ARHGAP20, ATP1A2, BLM, BRIP1, C21orf58, CA12, CCSER1, CHD7, CLSPN, CNTLN, CNTN1, COL19A1, COL25A1, CSGALNACT1, DCLK2, DIAPH3, DISP3, DLG2, DLGAP5, DOCK10, EEPD1, EGFR, EZH2, FGD2, FRMD4B, FYB1, GAS7, GNAL, GPC5, HS3ST4, HTR2C, ID4, IKZF1, IQGAP2, ITGAX, ITPR2, KAZN, KIF18B, KNL1, LIPG, LMO3, LRIG1, LRP8, LTBP1, MAML2, MEF2C, MGAT4C, MRC2, NECAB1, NLGN1, NOS1, NOTCH2, NRP1, NUSAP1, PAPPA2, PCDH15, PCSK2, PDGFD, PEX5L, PIF1, PLXDC2, PRSS12, QKI, RIMS2, RIPOR2, RRM2, RYR2, SAMD4A, SCN9A, SLC1A3, SLC24A4, SLC4A4, SLC8A1, SOX6, SPATA6, SPON1, ST18, STRIP2, TFAP2C, TLE4, TMEM132B, TNC, TOP2A, TPX2, TSHZ2, XAF1, XKR4, XRCC2, ZBTB16, ZBTB20, ZFHX3, ZFP36L1, ZNF385D

Column: 41467_2025_63752_MOESM13_ESM.pdf-1-gene
Genes (6): AURKB, EED, EZH2, HDAC1, HDAC2, VRK1
